Paper: PMC10900752 (part 1 of 2)
Gene lists read by software from the paper's tables and supplementary files (Rummagene). Names were converted to human gene symbols, whatever the organism studied; row order is not kept.

Column: 12967_2024_4848_MOESM9_ESM.xlsx-scRNA_Harmony-gene
Genes (2165): GCH1 DMD METRNL DMXL2 CD96 ANXA4 RAB11FIP1 CPM PTPN22 DDAH2 SPON2 KLF7 EEF1G HYAL2 PSMB5 CLIC2 SHROOM4 LYZ ARPC2 SLC17A3 THEMIS2 AHCY SLC2A1 SLC44A1 PCDH12 FRY MYD88 BNIP3 COL15A1 BMP2K STXBP6 GDI2 COX4I2 GSN TIPE1 SERPINE1 TPST2 ELK3 ARHGAP30 TPP1 ARL1 PLXDC1 TERF2IP TMSB4X FHL2 LIPA SLC43A2 CSGALNACT2 LRRFIP1 TSPAN14 PDLIM5 NPR1 CLEC7A HINT1 TMEM255B OLFML2B PTMA ANGPTL4 ALDH6A1 PSAP ELF3 OCIAD2 KIAA0040 LTBR GLYAT MAP3K13 SLC7A7 GLUL PLXNB2 CFP APOBEC3G MSRB3 TNFAIP1 GAL3ST1 FDPS PHACTR2 COL12A1 POLR2I HIBCH LBH SMARCB1 TSPAN18 TGM2 IFNG ATP11A APOE MSR1 CDH16 GOLIM4 FMNL1 CDC42EP3 SLC18A2 PLEKHA5 SEC11C KLRF1 PTPN6 RGS18 RASSF1 MYL6B RGS16 BTG2 CD247 ARID5B TYMP EGFL7 CX3CL1 PEPD YWHAH LDLRAD4 HEXA HDC LDHB LPCAT2 ALOX5AP PLTP MGST3 NFE2L2 ITGAL ACVRL1 HSD17B14 IL4R SAT2 RNASET2 CDKN1A LRP2 EFHD1 GZMM S100A12 OLR1 WIPF1 LIMA1 PKIB KCNAB1 DGKE ETV3 CITED4 HSBP1 REL CALB2 ICAM3 DAB2 CREB5 STC1 LGALS3 EDIL3 NLRP3 NDUFAB1 PIK3R1 SMOC2 SORBS3 PTPRG RNF213 PSME1 CD300E CSRP1 S100A1 LILRB1 SLC16A4 GNA15 TOX RNF5 AHR PLS3 TBCA SNRK HNMT CD52 DSE PBLD TRAT1 BEX2 GALNT11 ARHGEF17 SLCO3A1 MXD1 MORF4L2 DDX3X DCHS1 RBMS3 SSR3 RHOJ ZEB2 HSPB8 PSMB10 SHANK3 CBLB PHLDB1 COL3A1 HLA-DQA2 RGL2 ITPRIP TMOD3 TMEM204 LTC4S TMEM9 EPC1 PCYOX1 HMBOX1 GLIPR1 SRGAP1 SPOCK2 SGCB FABP5 CDC42EP5 FXYD6 STK10 RRAD PMP22 SEMA5A PDLIM1 NSMCE1 CD3G SH2D1A COXFA4L3 TGFB1I1 RNF144B SLAMF7 FLNA PINK1 EID1 LAP3 LILRB4 CCPG1 RBP1 PTGR1 SDC3 COL4A2 SPTSSA IGFBP6 TXN C11orf96 MEI1 EML1 STXBP2 TNIK IL32 BCAM IGFBP5 SPIB SQSTM1 CLEC12A ACAA2 AKR7A2 ALOX5 EMB DDT PAX8 FCN3 DDC NOTCH3 C19orf33 CEBPA APOM TPSAB1 ARID4B SMIM14 SSR4 HLA-DOA KLHL5 PHLDA1 NCF4 VAPA MGST2 ITGB8 CD33 PTPRK HLA-DRB5 PGRMC1 TMA7 GPCPD1 TAGLN DOCK8 TAGLN2 SIGLEC10 CTSZ GAL3ST4 PKIG MATN2 GZMA KCNK6 FCGR2B ITGA4 ABI3 IFNGR2 HSP90AB1 RXRA LPP PRKACB KLRD1 SEMA3F HPCAL1 BIN2 THSD7A PRDX4 ISOC2 LSP1 TM4SF1 SFT2D1 HDAC7 HEBP1 IRF7 FCGR3A PTP4A3 TIMP2 COL18A1 NDEL1 IFI6 ASGR1 HCLS1 CD6 NCKAP1 HLA-A RHOBTB3 EDNRB DOCK1 LURAP1L LAT ITM2A SOD3 RAPGEF3 COL1A1 TNFSF13 AOC1 RBFOX2 RAPGEF4 TMEM141 UTRN TUBA1C PAWR CD151 EHHADH SEL1L3 CNN2 F2RL3 FNDC3B HLA-DPB1 TSPAN4 USH1C SULF2 AOAH SDC4 NEDD9 FDX1 EFNA1 COX7B MYO1G HSPA6 BANK1 GAS6 MCTP2 CD93 PIEZO1 FBP1 S100A13 PARD6B LAT2 KYNU SLC40A1 REXO2 LAMA5 HSH2D SDC2 FGL2 FXYD5 S100A16 GPR4 NDUFC2 EHD1 LEPROT DUSP5 DUSP6 ACTB SKIL CPNE3 EPHB4 P4HA2 FKBP9 ASRGL1 CACYBP MAP4 MAOB P2RY6 HMOX1 POU2F2 POLD4 ABCA1 DERA SERPINH1 RERG GAA CLEC2B CD34 COX7C LIMS1 PHACTR1 PTEN TSPAN7 ITGB1 POU2AF1 DCXR ATP6V1B2 EIF3G TYROBP SERPINF1 PARVG CXCR3 EPB41L3 DPYSL2 MCL1 FOSL2 CSTA GPSM3 CTSW MYL12B HPN CKS2 ITGB5 IGFBP2 LILRA2 VASP ECHDC3 PCSK1N LGI4 CST7 ARHGAP10 LAMC1 BNIP3L NUDT16 CMTM6 CD53 VCAM1 CNN3 SAT1 ACMSD PLD4 CA12 CRIP2 UPP1 LRRC41 KLHL23 SH2D2A TMEM233 CD81 AP3S1 UBE2D1 FARP1 TIE1 OGFRL1 PHF20 SERPINE2 FOLR1 EVL MAGI1 IL1B DGKH GNAI1 ARHGEF6 TOM1L1 MGLL GLRX DNAJA1 F8 ADAP2 CFD HLA-DMA GNPTAB INTS6 RASD1 HSP90B1 EPHX2 FAM13C TUBA1B VWA5A FOXS1 NQO1 FABP6 OSTF1 TPM4 SYAP1 CASKIN2 GADD45A SH2D3C PTN JUND ATP1B3 TMCC1 FOXC2 ITGA3 KDR MECOM PLEK TAP1 CORO1A CNRIP1 COX7A1 ICA1 CD163 NT5DC2 IRS2 TREM1 RAMP3 TTC38 ALDH7A1 ALDH3A2 TRIB2 C1orf162 TPI1 MTPN CDK18 GMFG HIF1A P4HB MAPRE2 CREM IL2RB LTBP1 ERG FBLIM1 FLT3 PROS1 F2R ATP1B1 ALDH1A1 SMYD3 NCF1 S1PR3 S100A8 LILRB3 PRDX3 ALDH2 PTTG1IP HLA-DOB FAH ENPEP PACSIN2 DDX3Y HSD17B12 SLC22A2 MSRB1 LUZP1 DUSP23 B2M DPCD GLIPR2 THY1 P4HA1 PLVAP MAL TBXAS1 NDUFB7 STOM NEXN ATP13A3 JAM2 LAPTM5 CEACAM1 HCFC1R1 LEPROTL1 ELOVL5 AHCYL1 DDAH1 BBOX1 PGF ARHGEF15 NR4A2 DOK2 PARM1 BAG3 KCTD12 EPB41L4A SORL1 PILRA KCNMA1 COL1A2 UQCRQ ACSL1 NFKBIA CHST12 ECE1 ASS1 MFGE8 PTPN4 MATK LPAR6 C1QB RRBP1 ACP5 ZYX PPIF CD47 NDRG1 CLNK VCAN RGS1 SLC2A3 CDC42SE2 HGD CD160 MANF TLR4 CALCRL CRK CLEC2D ANKRD28 GSTP1 WDR13 LMO4 MPST SYNE1 PTPRM INHBB PEAK1 SLC7A2 LDB2 TPM2 C1QTNF1 GNA11 CYBA RAB34 APMAP ADISSP COL5A2 DOCK9 SH3YL1 ACTN4 LAPTM4A NFIC FLNB GRB2 CXCL2 ERP29 CXCL14 COL6A1 CD7 TCIRG1 MORN2 TPD52 TMEM150C JUP FPR1 PLK2 OSBPL8 TSC22D3 SYTL1 RNF19A TMEM205 MT1G VMO1 TMEM47 DPP4 ABCC3 BST2 TJP1 RBL2 AP1B1 APOBEC3A MT2A PDLIM3 AFF3 SOX17 AIG1 PDZK1 MPDZ BID ADAMTS4 ACO2 CST3 STAB1 CMBL TNFSF13B MPEG1 SPINT2 BRI3 C12orf75 GYPC TCF7L2 PRDX5 ATG3 MTUS1 C1QC NES PYHIN1 CTSB DHRS3 ENAH CD79A CRIP1 VPREB3 ANGPT1 MEF2A SLC28A1 NRN1 ST13 LCP1 IFITM2 CCDC88A DLC1 CD55 SERPINI1 PROCR CUBN SRGN PXDN KLF9 TAX1BP3 SEMA6A TNFRSF12A NAA38 BLK IL2RG TGFB1 C19orf38 KLF2 ADAMTS1 HCK TMBIM6 KLF10 DPYS VPS37B CD44 NFKBID CTNNAL1 BEX4 FRZB CD3D LGALS1 ICAM2 LGALS2 LZTS1 BTK STX3 POMP PDIA6 PTGIR DUSP2 IER3 SPCS2 CUX1 RGS13 BPHL ARRDC3 TUBA4A AXL TMEM54 PTRHD1 CAPZB CDC42BPA FAM107B FERMT2 TANC1 IRX3 SLIT3 EML4 CFAP68 RALGPS2 GPR65 FCHSD2 ANK3 NOP58 CA2 MME RAP1B SLC4A4 CALD1 HEBP2 LAMB2 COTL1 PLXNA2 NID1 CFLAR LAMB1 CXCL3 EPS8 NUAK1 APP MAP1A THBS1 CERS2 SLC1A3 TNFSF10 RGS2 NQO2 PRCP HSPB1 COA3 WAS ERBB3 PGRMC2 EMILIN2 PDE2A BMPR2 MANSC1 NRIP2 SMPDL3A TBX21 TNS1 RAB27B TGFBI SYNPO2 MT1M GPRC5C EPAS1 HLA-DRA ADRB2 BHMT NME2 HLA-DQB1 FGFR1 TMEM184B VAC14 MYL12A AP1S2 BCL6B SOD2 MAP1B PLCB1 TOB1 OLFML3 INSIG1 NOTCH2 CDC42EP4 SCPEP1 FXYD1 ATP6V0D1 TNFAIP8 C1orf54 SELPLG NMB ANTXR1 PTPRC UGT2A3 CMTM8 RCAN2 TXK EBF1 SLC67A1 CTSL MS4A2 PRNP GLO1 ABHD12 GRHPR CTNNBL1 AP1S1 FCRLA SELENBP1 HEY2 SPATS2L SDF2L1 MAFB PRUNE2 NCOA3 NAMPT KANK3 AP2S1 TXNDC17 EFHD2 CALM2 SH3BP5 PGK1 PEBP1 NOSTRIN BCL11A RAC2 TIMM13 LAMA4 KIF2A DKK3 CDC42EP1 ITGA6 ID1 CTNNA1 GGT5 TALDO1 MAP4K4 LIFR HM13 MLPH ARL4C CSPG4 DNASE2 TMEM258 TAOK2 DYNC2LI1 SMARCD3 RELB TNFRSF13B HEXB NAAA PNPLA8 PTPRB C12orf57 REEP3 CD48 EHD2 ARHGAP31 CXXC5 GIMAP7 SPCS3 SDCBP UGT2B7 PPIC NOVA2 EREG ENTPD1 NDUFA2 OAZ2 PMAIP1 IFI30 DUSP10 NRP1 RAB13 CORO1B MYO1F PPP2R3A SEC14L1 FCGRT FSCN1 RASL12 ANKRD44 UBXN11 SLC25A4 MSRB2 ATP2B1 ACSM2B HYI TRIM22 CKLF MAFF FKBP2 PDE5A PCSK7 SOCS3 DSG2 ID3 ITGA8 EEF1A1 MGP MAGED2 FAU ID4 GSTM3 MS4A4A PRDM2 ASAH1 PTPN7 PLEKHA1 ADCY4 GNG11 HSF4 PARVB AIF1 ARHGAP1 NDN BASP1 ANXA2 CIITA RTN4 EDN1 ITPRIPL2 TP53I11 RHOH CTSG CXCL16 AKT3 TMEM98 NCOA7 RNF180 CBR1 PTPN1 PLAC9 SNRPE APOBEC3C AGT TNFAIP6 PRKCH ESD GNB1 FGFBP2 CD74 PARP14 FN1 ERRFI1 LDHA NAT8 GNAI2 LIMD2 GADD45B RASGRP3 CSNK1E CALU ZAP70 PTK2 CD84 MPZL2 TMEM38B S100A11 SLAMF8 TFEC SMTN NCF2 TIGIT TMCC3 SLFN5 TAGAP GALM YWHAE CDA GNG2 BHLHE41 LMNA PTPN14 THBD GTF2B OTUD1 TSPAN12 IFT57 DEF6 CD8B PDGFD PAX2 FCER1G APOL3 CCDC50 NPL RENBP MZT2A ENO1 RASSF2 TMTC1 CYB5A VGLL4 MET STEAP4 IL10RA HIPK2 CLDN3 CD40 GDF15 HLA-DRB1 FAM107A NFKBIZ FKBP1A CSF1 COXFA4 DENND2D NOTCH1 ELL2 RND3 PRKG1 BHMT2 RILPL2 SORBS2 ATOX1 C1orf21 MYH9 AAK1 ATP6V0C MYO1C CES2 RASGEF1B RHOG CD59 SLC6A13 LTB RGS19 MAP3K11 TNFRSF4 LCP2 ECHS1 ZNF331 APOLD1 CYBB HMGA1 GPR34 PRDX1 RNF145 JAK1 EGLN3 CCSER2 GNG7 MT1E SS18L2 IGSF6 AK4 MRPL51 SYDE1 PALLD S1PR1 AK2 YPEL5 PRAM1 PBXIP1 DERL3 CCL2 ERLEC1 ETFB NPR3 ZNF503 GBP4 PLBD1 NINJ1 TNFRSF9 PIK3R3 MPC2 RAI14 MYADM NR4A3 TPM1 GIMAP4 AQP9 TMEM59 CD248 P2RY14 CLDN7 AKR1A1 PDE4B OLFML2A SLC26A2 ABRACL ACAP1 HADHB MPP1 NICOL1 ICAM1 SYPL1 ARHGEF12 VCL EFNB2 RIPK2 HSPA5 COL14A1 PERP EGR1 S100B CPPED1 LAG3 TLE1 GPX3 ALG13 SLC31A2 S1PR5 TXNDC15 SWAP70 CDHR5 CD82 LACTB2 SLC47A1 PIK3IP1 MYLK GZMK SLCO2B1 ESM1 TFPI CREG1 ACSM2A HIP1 FSTL1 IGFBP7 PPT1 PTPRE DAAM2 DDX24 LILRA1 MIOX KCNN3 FNBP1 CLN8 IPO11 C9orf72 AGTRAP UVRAG ID2 FGD5 UBB PFKP KCNJ8 NBL1 PTGDR CHMP1B EHD4 TCEAL4 G0S2 XAF1 DAPP1 RRAS MAOA STK4 AKAP12 GNG5 SLC6A8 RASAL3 CLEC4A DMKN MNDA VWA1 CCDC102B COL6A2 CDH2 ARRB2 GCA SMCHD1 CLDN5 PTMS COL23A1 MTHFD2 MAP3K8 C5AR1 CLDN2 CISD1 HES4 SMAP2 SDHC PCOLCE MRPL40 PRDM1 SYNPO SAMSN1 TMEM37 ITGA1 RARRES2 ARAP3 COL6A3 RAMP2 PLN GAPT CEP170 ZFHX3 MAP3K7CL WFDC2 F13A1 GPRC5B ANKRD12 COBLL1 APLNR SPINT1 FHL5 APOC1 SIT1 ELF1 MPRIP SPARC CYLD ENO2 ETS2 HSPA12B ZNF395 TMT1A CSF2RA HLA-C BICC1 OXNAD1 ROBO4 TSPAN3 PDCD4 ILK MS4A1 SGK1 PARP8 GJA4 DNPH1 IER5 A2M S100A6 C1R ITGA7 FBXO32 LGMN CTNND1 PARVA SH3BGRL3 CAMSAP2 APBB2 SLC39A14 LHFPL2 FOS SLC25A37 MBNL1 SPTBN1 TUBB6 SLA CCNH CTSS SP140 RBMS1 HPGD MACF1 NKG7 KRT19 CD9 PHLDA2 ZEB1 EDNRA SNX2 GIMAP8 MBD4 CYB5R3 VAT1 COXFA4L2 TLR2 HECW2 RNASE6 INPP4B ITGB2 CD300A GATA2 SPI1 MEF2C SLA2 ATF4 SLC16A12 TUBA1A RHOF NAGK DRAM2 PPP1R15A PTGS1 DEFB1 CDH13 BTN3A2 RABGAP1L CTSC APLP2 EPB41L2 CDH6 PMEPA1 PSMB9 SOX9 RCN1 FGD2 GRINA STX11 ASPH AKAP13 STX7 VIM ADD1 IER5L CD3E POU3F3 LRRC25 PLEC BLNK MAST4 DHRS7 KLHDC8B CNKSR3 TSPYL2 SYTL3 SERP1 HEYL GBP5 ENPP3 ARPC1A HIBADH VSTM4 ABI2 CDKN1B HSPG2 CRYL1 ARL15 BTBD3 ZC3HAV1 SOX4 EPHX1 SCARF1 PBX1 CPNE2 KRT8 SSTR2 LYST RABAC1 CPVL TUSC3 CELF2 FOLR2 CD83 FNBP1L KCNJ16 QDPR LY9 ACSL4 CSK PFN1 IGFBP3 CD1C JAG1 MAPK3 NDUFA5 DYNLRB1 ARHGAP24 EIF4A3 SELL GEM CCDC85B CLEC9A NCR3 AREG CD2 KRT18 TM7SF3 TMIGD2 RBPMS NOL3 SIRPG IER2 IRF8 ITK SEC61B KDM6B MAP1LC3A SERPINA1 PMM1 PLD3 ABL2 LY96 NEDD4L PRSS23 RAB11A DNASE1L3 TMEM243 TMEM176A NREP IL16 LRRC32 SPP1 CRYZ PPP1R14B PHPT1 DDR2 WFDC1 CPE PPP1R14A HSD3B7 EGFR SOCS1 XCL2 GAMT PLEKHO1 OSM BGN COPRS ECI1 PREX2 SIPA1L2 ETS1 LST1 HNRNPLL SLC2A6 HOXC9 VMP1 RASSF4 FCRL5 KCNJ15 RNF130 LIMCH1 MYL6 ZBTB20 PLAUR HMGN3 SOX18 NNMT CSF3R PELI1 UBE2J1 HEY1 MYCT1 HCST SEC62 LTA4H MARCKSL1 C3AR1 GPR183 AP2M1 FMNL2 TCF7L1 NUCB2 DNAJC1 CA9 VSIG4 ARPC5 FXYD2 LCK ARHGEF7 MAPK6 QKI ETV6 SUCLG1 NME4 PTPN12 ADIRF ENG PTAFR SNX3 SLC8A1 DDR1 GALNT14 SERPINB1 MYO1B IDI1 JAG2 BZW1 PLEKHA4 ANG MGST1 FILIP1 MYO10 FGR CD46 PDLIM7 TACC1 BCKDK PPP1R18 JAM3 NDUFS4 CYC1 APOL1 FABP3 MXD4 PRDX6 LMO2 RGS5 PIK3C2A NRARP SPAG4 DSTN TET2 MAP3K6 RDX SCIMP RNF13 CDC42BPB RBP5 GSTA2 IL13RA1 P2RY13 NRP2 XCL1 DIP2A RB1 AKR1C3 PAK1 FRMD3 NENF TEK TRIOBP SP100 ATP6V0B GSTO1 ROCK1 GSTA1 SLC11A1 TNFAIP3 MTSS1 SLC3A1 LPIN1 GUCY1A2 CLMN ARL2 KLRB1 CP CD36 VWF NAA10 SRSF7 MEIS2 MAPK1 RNF125 CYGB CRISPLD2 NEURL1B ECI2 GABARAP UBA2 SNRPD2 TNFAIP2 ROCK2 TM4SF18 RAC1 LY86 RNF152 COX5B LAMTOR5 GATM DNAJB9 CRELD2 CRYAB IDS GCSH SRP14 IL18 MLEC PTGER4 VEGFA TPMT IL3RA RAB3IP TCN2 HEG1 LILRA5 RNF149 BKGD FCN1 PPM1F PDGFB FAM43A ARHGAP18 CTSH KIAA1191 SULT1A1 RGS3 PALMD CAPNS1 TSC22D1 FCER1A SYK CD70 BACE2 CFH KIT CLDN4 CLIC3 QPRT LILRB2 NFIA PSTPIP1 HPGDS RHBDD2 TSPO CD63 ARL4A FTL CLDND1 PXN HLA-DQB2 ARHGEF1 SERINC3 TMEM91 ISG15 PODXL NUMB SAMHD1 SKAP1 HSPA8 ERGIC1 RHOC HSPA1B TBC1D10C FKBP11 TGFBR2 CTNNB1 PXMP2 SLC37A4 MALL ZFP36L2 ANXA6 ARHGAP9 CDC37 NR2F2 CD302 C1S PDGFA FZD4 ARRDC2 TC2N FBXO17 GZMB MSRA LPXN CLEC14A GJC1 RIN3 HLA-B HBEGF ATM PLEKHH3 ACADVL RIMKLB HLA-DMB FPR3 GRN ITGB7 SAMD3 DOCK4 CYB561A3 ADAM28 MS4A6A ISYNA1 DUSP4 CTTN VASN NTN4 EMP2 FAM13A AKNA CSRP2 RHOB DHRS4L2 EVI2B PABPC4 NFKB1 ARPC1B IRAK3 BHLHE40 TTC28 ANXA1 CNPY3 ATP6V1F PLCE1 CTTNBP2NL RGS10 EFNB1 HLA-DQA1 STK17A CKB PPP2R5C RAPGEF2 NAIP EFEMP2 CYYR1 PKM LAIR1 GALC UNC93B1 IFI44L ARHGDIB GNAQ AQP1 JUNB C5orf15 CLEC11A CCND2 S100A10 SPARCL1 ASAP1 BAIAP2 TNFRSF13C ABCC9 PRMT2 SMDT1 TMEM14C BSG IGFBP4 CD4 NIT2 NAP1L1 PLK3 EPB41L1 RGL3 CDC42SE1 NUP214 ESAM STK17B CPA3 ISG20 CYBRD1 ZBTB16 MCF2L MX2 LYN FAM167B CPQ VOPP1 BCAP29 KANK2 RBMS2 ANGPT2 GPNMB LRP1 NAV1 CLIC1 CDC50A TCF4 TINAGL1 TGFBR3 YWHAB AGRN MT1X TCEAL3 ARL6IP5 AFAP1L1 FAM162A ANKRD37 PHYH WTAP SERINC2 IL33R NGF PRDX2 PIP4K2A STAT4 EPS8L2 PLSCR1 PGD TM6SF1 SYNGR2 PLOD2 SLCO2A1 CASP1 TPPP3 SPECC1 GRB10 BCL2A1 HDAC9 FLT4 TSPAN1 NRGN SIRPA IL6ST CXCR4 SERPINB6 PEA15 S100A9 LIF HERPUD1 SEC61G TNIP1 HMGB2 SHE CCNG1 CMC1 SPN RASIP1 CSF1R NR2F1 HOXC10 CD8A GFOD1 P2RX5 WWTR1 IFITM1 RIN2 CCDC146 ARHGAP42 NDUFC1 BACH1 C3 ATP1A1 PRF1 SLC15A3 NUDT4 EMCN NPM1 BDH2 FYN TREM2 ZFAND5 PPA1 PDE1A CAPG PLXDC2 ECM1 RBP7 S100A4 MXI1 LITAF EEF1B2 ANPEP LMCD1 AGTR1 GIMAP6 VEGFB CFI CAV1 AKR1B1 DDIT4 FOSB GALNT18 SDS MAPRE1 PCBD1 ECHDC2 FAM110D PGLS UACA CTSD LGALS9 LRRC8A PDGFRB CLEC4E AMN ST6GAL1 CALM1 BATF3 CANX PPP1R12A EEF2 FILIP1L CD14 CNOT6L DST EMP1 TSPAN15 SPRY4 UBE2S GNB4 SUB1 CLEC10A RAPGEF5 EVA1B BUB3 CD99 GJA1 HOOK1 EEF1D IFITM3 MAN2B1 BLVRB GNLY LGALS3BP PRKCB ACAT1 ATP1B2 TCEA3 CYSTM1 ITGAX YBX3 VKORC1 NHERF2 AEBP1 MERTK MS4A7 DNAJB6 COL8A1 ADM PLAT PPP1R16A GZMH SASH1 LRRK2 CD68 CLDN10 SERPING1 GAPDH ITM2C ITGA5 FEZ2 SMIM10 SMCO4 CCRL2 IFNGR1 SPRY1 COL4A1 SERPINB9 FOXP1 DYSF BAZ2B OSBPL1A LYPLAL1 RGCC PIK3AP1 HIGD1B CD37 ACTN1 EMX2 RCSD1 IKZF3 QTRT1 FCHO2 GAS2L1 DAPK1 OAZ1 TSPAN13 SH3KBP1 PLEKHG1 RFK ARHGAP29 KHK CAV2 MBP CCND3 NR4A1 GNAS PABPC1 PDK4 LGALSL TRAF3IP3 COMMD3 COX6A1 CBX6 JSRP1 EPCAM KLF4 GM2A FAT1 FKBP10 FCGR2A HLA-DPA1 MYC TRIP6 RAB31 ECH1 YES1 KLRC1 SLC44A2 FGD4 CLIC4 RAB32 UCP2 MZB1 MYH11 PDZK1IP1 IMPA2 MZT2B TKT GFOD2 SPCS1 MYO6 AQP3 UNC5B PLAU LIMS2 SH2D1B ADAM15 STMN1 NDRG2 HLA-E CYTIP TMEM88 INSR ADCY3 SLC12A2 CD69 FHL1 PLIN2 PDCD1 ABHD5 FUCA1 TBX2 HILPDA PLAC8 KIF12 ADAMTS9 ALDH1L1 YWHAZ UGCG ACTA2 CFDP1 SH3BGRL SNCG SLK RASA2 CARD16 RASAL2 FLT1 FAHD1 ANXA5 ARMCX3 NPC2 NUPR1 PPM1K CD79B PLP2 ARPC3 SORT1 C1QA EZR TNFRSF1B HLA-F ASAP2 KTN1 NR1H4 FCGR1A WDFY4 IVNS1ABP CLU NOTCH4 KCNE4 ENPP2 DLL4 LMOD1 PKP4 EMP3 SEZ6L2 CCND1 RUNX3 IDO1 NDUFB10 PCDH17 MMRN2 CEBPD ADI1 BIRC3 CD27 SHMT1 CREB3L2 SUN2 IFI27 MYL9 DOCK6 PPFIBP1 CD86 XBP1 TMEM176B NFASC SERPINF2 RBM47 AIM2 CHCHD10 ATF3 MCAM GPX4 NET1 MGAT1 FTH1 CDH5 PTPRCAP HES1 ACADM SSPN CNDP2 FAM177A1 PPP1R2 LEO1 RAB20 PIM2 TLN1 NPDC1 PLXND1 ARPC5L SLC16A3 IKZF1 GNG12 MT1F ABHD17A RAB17 PYCARD SOCS2 ZNF385A DNAJB1 PPP1R12B PTGS2 TIMP3 HRH2 RAB27A BATF ANO1 HTRA1 PAG1 IFIT3 GK RNASE1 CAMK2N1 MFSD1 IL7R BTG1 VDAC1 MIF HOPX TIMP1 CEBPB CPEB4 CETN2 BTNL9 ITM2B PRKAA2 VAMP5 SDC1 WASF2 FAM162B CRIM1 ARHGAP15 NFIB PHLDA3 PPP2CB

Column: 12967_2024_4848_MOESM9_ESM.xlsx-CD8_Tcell-gene
Genes (445): MS4A6A NR4A2 CDKN2C MATK USP18 IER2 DDX17 CYLD PIK3IP1 FABP5 MRPL18 ENC1 ATRX GZMH EIF4A3 HLA-DPA1 PSMB9 FAM3C SIRPG IFI6 CCDC141 ADAR ADTRP SEC61B CALR MYCBP2 SERPINH1 VOPP1 BPGM JUN UCP2 ANKRD44 PHF11 ETS1 GADD45B DOK2 FXYD2 HSPA8 GBP5 FKBP11 FLNA MPHOSPH8 USP15 FKBP2 NAPA PTPRC SOD1 TP53INP1 RAB27A PRF1 LITAF NCALD IL7R ZC3HAV1 SP100 CITED2 BAG3 PTMS PCSK7 DDX3X CD38 ZFAND2A ACAP1 TAP1 CD7 KTN1 ISCU NR4A1 MCTP2 HMOX1 JUND N4BP2L2 RBL2 SEC11C CD74 STAT2 ZFP36L2 FUS TNFSF9 TOX2 AAK1 GZMK SAMHD1 CLK1 PSME2 GCC2 TYMP SMG1 TNFAIP3 COX5A CD82 OAS2 PDE4B ANXA1 GZMM PARP10 NFKB2 RGS2 DUSP2 BHLHE40 OASL XCL1 APOBEC3C BST2 YPEL5 KLRD1 KLF6 ISG15 EIF2AK2 TPT1 SF1 TUBB4B ID3 IRF7 SLC2A3 SLA DBI CHST12 ZFP36 GZMB HLA-DPB1 UBC CRTAM ARAP2 ARF5 ATM HOPX ZNF683 CALM3 HLA-DMA SLC38A2 TNIP3 RANBP1 SH2D2A ISG20 HSPB1 PDCD1 CADM1 PIK3R1 VDAC1 SERTAD1 IFI35 SYT11 AHSA1 CNOT6L OAS3 STOM PABPC1 CD8A CRELD2 EPSTI1 AHNAK JUNB PNISR TNFSF4 CARD16 WNK1 DNAJA1 ITGAL TBC1D4 DNAJB4 LYAR STAT1 MBP PEBP1 LTB CTLA4 IFIT1 ARL6IP5 CXCR3 TNFRSF1B RHOB SLFN5 XRN1 ZBP1 UBB SRSF11 HLA-DQA1 CAT MYADM UBE2F IFI44 REL DSTN IFIT3 FLT3LG IFI44L PTPN6 SIT1 CST7 SMS IFITM1 LUC7L3 FAS GALM DNAJB1 NFKBIA FYN CSF1 BLVRA LGALS1 TIMMDC1 TIGIT INPP4B CELF2 SERPINB1 CDK6 CDK2AP2 PAG1 IFITM3 CAV1 TOX VCAM1 BAX CCND2 PRMT1 IFNG UBE2S MYH9 ARPC5 TXNDC11 BATF PGAM1 TAGAP STAT3 SEMA4A MACF1 AOAH TRAF5 HLA-DRB1 TAF1D FKBP5 LY6E ATF3 RNF213 KLRB1 HSP90B1 TPI1 PARP9 MGAT4A DYNLL1 PTPN11 MSI2 GBP1 BCLAF1 TNFRSF9 COX17 RGS1 LAG3 DYNC1H1 MT2A RBM39 RSAD2 XCL2 FOS MAP1LC3A SP110 CACYBP NEU1 HNRNPH1 PRP4K NINJ1 LMNA APOL6 KLRG1 SHISA5 PON3 IFI16 NR3C1 DUSP4 DUSP1 ARGLU1 GOLGA4 MX1 GZMA GAPDH HSPA1B PARP8 MBNL1 CCDC167 FAM177A1 CYCS LYST PIM1 NUB1 CD55 TCF25 IGF2R PTGER4 VIM CMC1 HERC5 HNRNPU PON2 SYNGR2 PARP14 BTG1 DNPH1 STAT4 FCRL3 TC2N GSTP1 PRRC2C BCAS2 ZNF331 RASSF4 AFAP1L2 DDX60L HSPD1 TSC22D3 IKZF1 TGOLN2 ID2 CD27 SAMD9 IL21R GTPBP8 S100A10 TTN RGCC HSPH1 PRDX3 PRDX1 PPM1K SRSF7 CXCL13 HLA-DRA LAP3 RBCK1 CHORDC1 SPN MCM5 RILPL2 PHPT1 PLSCR1 STK4 S100A4 TNIP2 HLA-DQB1 SAMD9L C12orf75 PHLDA1 PPP2R5C LGALS9 CYTIP PKM ALOX5AP DRAP1 DEDD2 GIMAP7 IGFLR1 TOB1 DGKH CKS2 SCML4 CCNL1 HSPA6 GBP4 CD70 CD69 OAS1 ANKRD12 IFITM2 HAVCR2 PMAIP1 PIM3 TGFB1 TAGLN2 GPR65 NMI RNF19A PRDM1 ZNFX1 ANXA6 CSRNP1 CTSW GLIPR1 BIRC3 MX2 PLIN2 FAM133B HSPE1 FKBP1A NKG7 SYNE2 CCNH HSP90AA1 TSPYL2 FNBP4 KLF2 TRIM22 RELB SDF2L1 PCM1 SMCHD1 HLA-DRB5 TNFSF10 PLEK EEF1G CD200R1 HLA-DQA2 SNAP47 FTH1 CAMK4 NT5C3A BTG2 DTX3L TUBA4A SAMSN1 CXCR4 EML4 NKTR SFPQ DDX60 XAF1 HSPA1A HSP90AB1 DDIT3 DDX6 ITM2A CD44 NAB1 PNN RBPJ FASLG PDIA6 PARK7 FOSB CREM PPP1R15A TSC22D1 CD2BP2 UBE2L6 APOBEC3G PRMT2 CD52 CHMP5 SNX9 ENTPD1 SAT1 SP140 TUBA1A GABARAPL1 RORA LDHA

Column: 12967_2024_4848_MOESM9_ESM.xlsx-CD4_Tcell-gene
Genes (381): CACYBP AQP3 BCAS2 FHIT SERTAD1 MRPL18 TOB1 NR4A2 FXYD5 MIF GLIPR1 BAZ1A AREG DUSP4 ST13 JUND HLA-DQB1 ARF4 CD40LG HLA-DRA TSHZ2 KDM6B SQSTM1 SFPQ CXCR4 CLEC2B EEF1B2 CHORDC1 EIF3H JAK3 CD44 ACTB PPP2R5C IVNS1ABP SLBP ZFAND5 FOSB STAT4 NFE2L2 TGFB1 GAPDH KLRB1 TXK CD7 SMAP2 FYN PIM1 CHMP1B FAM177A1 CLIC1 HLA-DPB1 CCR6 DDIT4 TOMM7 C1orf162 NOSIP IDH2 SELL LDHA CISH PIM3 SLC2A3 FTH1 TIPARP GADD45B CCDC167 ATM EPB41 SLA RBPJ TCF7 EEF1A1 PABPC1 PCBP2 CYFIP2 HLA-DRB1 PIM2 SH3BGRL3 SOCS3 DDX24 GIMAP5 NDFIP1 LDHB CD2 CD55 CXCR3 NUCB2 SC5D HSPA8 MAL S1PR1 HOPX SYAP1 ALKBH7 FMNL1 DGKA DNAJB6 ALDOA EMP3 AMD1 NR4A1 RANBP2 RGS1 CAPG CD3E CLK1 HLA-DPA1 PTGER4 HSPH1 KLF2 EPHX2 ANXA5 FAM133B NFKBIA TNFAIP3 SAMSN1 ITM2A REL GPR183 BTG2 CHD1 PPP1CB RORA PRDM1 PLK3 DUSP1 NELL2 LDLRAP1 GPBP1 GBP5 CEBPB DOK2 LCP1 RNF125 GABARAP TUBA1A TRABD2A LBH CXCR6 PIK3R1 HLA-DRB5 EIF3E HSPD1 DNAJA1 CREM PRMT2 JOSD1 DUSP5 HSPA6 LSP1 ELF1 IQGAP1 USP36 YPEL5 GSPT1 SRSF3 HSP90AA1 DNTTIP2 S100A4 HNRNPAB LYAR CCR7 RASGRP2 EML4 C12orf75 GIMAP7 TUBB4B IMPDH2 RSL1D1 EZR APEX1 VPS37B IFITM1 GZMA MCL1 GPR65 TRAF3IP3 C12orf57 ID2 EMB MECP2 THOC3 COTL1 INSIG1 SRSF2 C1QBP CTSD GABARAPL1 IFRD1 IL32 TCP1 ALOX5AP ITGB1 FLT3LG PHLDA1 ARID5A ACTN4 PDE4B IER5 RASA3 NFKB1 EIF2S3 ISCA1 UBE2S ICOS SRSF7 KLF6 CD27 AHNAK CSRNP1 UBB G3BP2 PER1 CDV3 PNISR CDKN1A FOS CDC25B TSC22D3 SNRPD2 ABLIM1 GLIPR2 CALM2 RNF139 GIMAP2 RUNX3 AHSA1 PPP1R15A SLC38A2 HSPA1A HSPB1 NACA FOSL2 CD82 LEPROTL1 PLIN2 P2RY10 NSA2 APOBEC3C NAMPT SAMHD1 DEDD2 RGS2 PTPRCAP PFN1 NBEAL1 GZMK LMNA ZFAND2A SH3YL1 IDI1 ALG13 STAT1 CD74 PDE3B OXA1L PSMB9 GIMAP4 SOD2 LEF1 SDCBP MYC PTP4A1 SESN3 EIF4B ARL4C ARF6 PIK3IP1 BAG3 CCNL1 VPS51 ATP1B3 BTG1 LGALS1 IER2 TESPA1 RGCC CNOT6L JMJD1C YIPF5 PLAC8 CORO1B DDX3X DNAJB4 ACTN1 TRADD ZFP36L2 GADD45A PDCL3 UXT SRGN MT2A DYNLL1 BHLHE40 SYTL3 CYCS APOBEC3G SATB1 MYL6 EIF4A3 DDX21 MYADM SAT1 CD99 HERPUD1 DNAJB1 TLE4 RGS10 PDE4D MIDN ADTRP TMC8 ZNF331 CD69 MAML2 JUNB LGALS3 HSPA1B PCED1B IRF2BP2 ZFP36 OXNAD1 IL6ST GIMAP1 TUBA4A RALGAPA1 ARL4A ADD3 TSPYL2 SERINC5 HSP90AB1 BATF ANXA2 FAM107B MBNL1 FOXP1 FKBP5 NME2 IDS GOLGB1 ISG15 CCNH DNAJB9 COX4I1 RILPL2 EIF3L NPM1 LIMD2 CKLF EEF1G JUN TNFRSF1B CAMK4 TMEM123 HSPE1 LTB UBE2B EIF1 PSME2 DUSP2 CRLF3 RNF19A NASP BIRC3 HSPA5 CTSC ODC1 UBC CST7 GNAS STK38 NR3C1 ANXA1 PFKFB3 FBL SKIL MAF EEF2 PRNP EIF3F SOCS1

Column: 12967_2024_4848_MOESM9_ESM.xlsx-NKcell-gene
Genes (374): SLC15A4 ATP2B1 CEBPB TNFAIP3 MAFF LMNA KLF13 FAM177A1 IFITM3 PIK3R1 ANXA6 PTP4A1 RAB37 TCP1 KRT86 CD63 CKLF CLEC2B PLEKHA2 FGFBP2 SPON2 TMSB10 EZR ISG15 PLAC8 METRNL ANKRD37 ZAP70 ABI3 HLA-DRB1 ZEB2 PLIN2 HSP90AB1 CHMP1B TPT1 CXCR4 CREM S100A4 SDCBP CHORDC1 SAMHD1 SEMA4D PLEK HINT1 NFATC2 CD247 MAP2K3 GNLY PPP1R15A SRSF2 NDUFB8 INTS6 PABPC1 LTB TCF7 FCRL6 NFKBIZ DNAJB6 DDX3X ITGB2 ZBTB1 ACTB IDI1 EEF1B2 TGFB1 PDE7A GSAP KLF3 MRPL18 LRRFIP1 AHSA1 GSN SYAP1 PXN MYADM SLC2A3 ANKRD11 DYNLL1 CD2 EEF1G JMJD6 REL P2RY8 CMC1 GIMAP7 TMEM14B HSP90AA1 CD44 CHD1 SEC11A SRGAP3 IL32 GABARAP ZNF683 NME2 TBX21 RNF19A APOBEC3G FOSB IFNGR1 RHOB PRSS23 SPN HSPA6 CAPG PPP1CB YPEL5 DUSP2 ITGAE XCL2 AUTS2 TTC38 AMD1 HMOX2 MIDN GIMAP1 PFN1 BIRC3 KLRC1 ISG20 CD52 UCP2 ARPC1B CD69 IL7R SH3BGRL3 ITGB7 ALDOA IGFBP7 GATA3 KLF6 DUSP1 HSPA8 DENND2D G3BP2 RASSF4 PRF1 SLC44A2 IER5 EVL NEU1 RBM38 PPDPF TNFSF14 RGS2 HSPE1 CAP1 LAIR1 CHST2 NFKB1 AKNA MYL12A GOLGB1 PTPN7 HSPH1 BRD7 LEPROTL1 PRPF6 ZFP36L2 IGFBP2 GIMAP4 RALGAPA1 NCAM1 MPG CACYBP OCIAD2 CITED2 PDE4D PDCD4 SQSTM1 HSPA1B JUNB DNAJB4 PLP2 RASA3 CD99 ZFAND2A SH3BP5 KLF2 CSRNP1 S1PR4 LDHB HLA-DRA EEF1A1 HSPB1 FMNL1 GNAS ITGA1 CD300A LAIR2 UBB JUND DNAJB1 SAMSN1 SPTSSB CD81 BPGM FTH1 NSMCE1 LDLRAD4 MTSS1 CD7 SYNE2 CEP78 KRT81 PTPRCAP EMP3 SYNE1 ACAP1 DDX6 SRSF7 AHNAK ZC3H12A EFHD2 CNOT6L PTGDS RUNX3 TSPYL2 PDE4B PPIA TMEM123 TAGLN2 HSPA5 DDIT3 FLNA ITGAM SH2D1B DUSP4 TGFBR3 ARL4A KDM6B PBXIP1 PSMB10 GPR183 PLEKHF1 SKIL DSTN PTGDR S1PR5 EEF2 CD3E ARL4C VIM TERF1 GTF3C1 RGS1 SASH3 POLR2A GZMK ITM2A BAG3 TUBA1A MARCKSL1 ISCA1 GNG2 MT2A HSPA1A NHERF1 IRF1 VPS37B CDV3 SLA ATP1B3 ST3GAL1 IFNG RNF168 FOS PTPN6 BTG2 PMAIP1 FGR HSPD1 IFITM1 PPP2R5C IER3 SFPQ DEDD2 BTG1 CD55 SAT1 TRAPPC10 WDR1 BCAS2 XCL1 CCND2 ATF3 UBE2F CDC42EP3 NFE2L2 SLC7A5 CD96 SELL PHYKPL CST7 FXYD5 BTF3 SOCS1 JOSD1 NMUR1 STK38 SLC16A3 C1orf162 TAGAP DNAJA1 SMAP2 CLDND1 GZMB TUBB4B MAP3K8 ARHGEF3 AREG PPP1CA ADD3 MYO1G OXNAD1 FLOT1 SATB1 COTL1 CX3CR1 BHLHE40 MYLIP FAM133B LDHA PTGER4 EOMES GZMH RAC2 DDX24 PTPN22 IER2 CD74 JUN UBE2S EML4 NCR3 GADD45B TUBA4A ANXA1 NR4A1 CCND3 TMIGD2 FCER1G EIF3E CTSA RRBP1 TTC39C SYTL3 MXD4 IFRD1 UAP1 GABARAPL1 STK17A SERTAD1 MXD1 TNFRSF18 ZFP36 RORA ARRDC3 NFKBIA FKBP4 ABHD17A SELPLG NR4A2 AKR1C3 FCGR3A RGCC ITM2C TNFRSF1B MCL1 ZNF331 FOSL2 OSBPL5 NKG7 RANBP2

Column: 12967_2024_4848_MOESM9_ESM.xlsx-NKTcell-gene
Genes (228): GOLGB1 ANXA1 HSPE1 RORA HSP90AA1 PMAIP1 CREM HSPD1 GADD45B TYROBP ARID1B INTS6 XCL2 THEMIS TCP1 NR4A2 RGCC IFITM1 RGS2 SLC7A5 PIK3R1 NUCLEOLIN IER5 ALOX5AP SAMSN1 FOS KLF13 TNF YPEL5 GSPT1 RHOB CNN2 DDX3X TUBA1A CDV3 AKNA SDCBP GZMK SLC38A2 SRRM2 GIMAP1 DEDD2 FOSB NFKBIZ TOB1 FCGR3A FTH1 S1PR4 KLF6 SIT1 HNRNPH1 FMNL1 ZNF331 CEBPB ARPC4 SPOCK2 UBC RNF19A TUBB4B NDUFB8 LMNA GTF3C1 NME2 TUBA4A CTSW CKS2 GNAS LDHA SERPINB9 PDE7A ALDOA EZR TGFB1 PPP1R15A BOD1L1 SYAP1 KLF3 DHX36 JUND ACTB ARPC1B SKIL OASL PPP2R5C PDE4B ARF6 BIRC3 HSPA8 PSMB10 FOSL2 SERTAD1 HSPH1 DNAJB4 GABARAP UBE2S SAT1 KLF2 CHMP1B FAM133B CXCR4 CD8A HSP90AB1 ZFP36 JOSD1 ISCA1 RGS1 CHMP4A MIDN MCL1 AHSA1 RAP2B KANSL1 SRSF7 EIF3J IDI1 EIF1AX RNF168 HSPB1 TSPYL2 ATP2B1 MYADM CHORDC1 TNFRSF1B CD7 MZT2B ODC1 ZEB2 VAMP2 GIMAP7 DDIT3 ZYX CD8B CD3E JUNB TAF10 DNAJB1 DUSP2 PTPRCAP CHD1 CACYBP BHLHE40 SYTL3 PIP4K2A SRSF2 DNAJB6 NEU1 CD69 GNLY SFPQ NOP56 ZBTB7A JMJD6 NFE2L2 CX3CR1 TNFAIP3 MXD4 MRPL18 HNRNPAB CNOT6L LRRFIP1 ZFAND2A HOPX RNF125 NASP GIMAP4 ATF3 VPS37B CALM2 EEF1G NFKBIA ARL4C CCND2 PLEKHA2 FAM177A1 HSPA1A ANKRD11 SMAP2 TAGAP DNAJA1 JUN CD247 PTMA PDE4D DDX24 KLRB1 CITED2 MAZ SPON2 EFHD2 CD81 ATP1B3 IFNG IER2 CD55 DUSP1 GNAI2 CDK13 EML4 UBB GLS METRNL LIME1 HSPA1B G3BP2 KLRD1 CLIC3 RALGAPA1 PPP1CB BAG3 RBM38 ANKRD37 BTG1 ABHD17A NR4A1 CSRNP1 REL AMD1 MAP2K2 RUNX3 BTG2 PTPN7 PLIN2 GABARAPL1 ZBTB1 RASGRP1 HSPA6 ISG15 IFRD1

Column: 12967_2024_4848_MOESM9_ESM.xlsx-Macrophage-gene
Genes (806): RBX1 RFC4 MAP2K3 UBE2J1 HNRNPM CENPH ZFHX3 NAP1L4 SCIN FANCI SRSF2 PSAP FOSL2 CLEC10A CBX3 BIRC3 CLK1 NR1H3 JUND ATP1B3 PSMC3 SLC7A5 FOXO3 RAD21 TRA2B TRAF1 ACP5 NASP ANXA2 PPIH HNRNPAB SRM KIFC1 PKMYT1 NAA38 FRMD4A LSM7 HSPB1 ACTB IFNGR1 MGST3 THBD SMC2 SPCS2 COX6C CSTA PFKFB3 ARPC2 OLFML3 FUCA1 VPS29 UBE2S ANP32B MKI67 PHLDA2 NCAPD3 ALDOA SNRPD2 WTAP CD44 MIF BCAP31 PIM3 MS4A7 NME4 GAPT UBE2L6 PLD3 ATAD2 SNRPD3 TREM2 PARK7 HMGN2 GADD45B DUT IRS2 DLGAP5 MAF CENPW BRI3 STAT1 HLA-DQB1 SAC3D1 NFIL3 YPEL5 LPL SAMSN1 C12orf75 NPL LSP1 GNG5 MARCKSL1 NDUFV2 MCL1 IER3 GSTO1 SCD TCF19 GINS2 HMGB3 TXNDC17 TNFSF10 CCNA2 HNRNPU ATP1B1 RNASEH2A ADAP2 AREG GBP4 HMOX1 MCM7 ARL4C UQCRQ SAMHD1 LGALS1 ZWINT PSMB8 HPRT1 NABP1 DNAJA4 ICAM1 MAT2A EHD1 TYMS CDCA2 CXCL3 ZFAND5 BARD1 HNRNPD ANP32E XRCC6 HMGN1 COXFA4L3 PPP1R15B POLR2L BUB3 KYNU TNFSF13 ORC6 ACTN4 CFLAR CD63 IDH2 PSMB6 RAB42 ARPC5L ATP2B1 GYPC TPX2 TMPO LSM3 LIG1 CFD SAE1 SIGLEC1 SDS NFKB1 CDKN3 CYP27A1 ANKRD22 CXCR4 PPM1G C3 ACP2 LITAF TGIF1 RANBP1 TUBA1A FDPS ETS2 CDCA3 HSPA1B KLHDC8B HNRNPA3 SLC38A2 BUB1 SNRPD1 MAD2L1 CBX5 PSMA7 PSMA4 TSPYL2 CDKN2C PRDX1 PCNA AP2A2 GLUL ERH APOC1 HMGB1 S100A4 HNRNPR S100A8 NEU1 CDKN1A DUSP4 LDHA TOP2A TFRC DCXR CTSZ TROAP AFF4 SKA2 PLXDC1 HSPA6 COX5A UBE2I CD83 NDUFB6 DHFR ANXA6 KIF22 CD9 FGL2 NFKBID RRM2 DUSP2 RBBP7 AURKA CD69 HES1 CITED2 CCNB1 C1QBP EBP CKS2 RIPK2 PLTP PNRC1 PMP22 NFE2L2 GPR155 KIF20B ANLN DBI POLD4 CCRL2 SLC2A3 NUCLEOLIN RGS2 LAT2 THBS1 PIN1 PNP QKI PRDX4 FCHO2 NDUFB11 NAMPT TRAPPC1 RBM47 FOSB NUDT1 CCDC34 FBP1 RALY C5AR1 HNRNPF SNRPB ARRDC3 SNRPA1 NUPR1 SLC25A37 ALOX5AP LGALS2 RUNX1 HSP90B1 LGMN OTOA UQCC2 HSP90AA1 RILPL2 HNRNPA1 SNRPC NCAPH CCDC167 COTL1 CORO1A PSMB9 PA2G4 DCTPP1 NUTF2 KIF11 TNFAIP2 LTA4H MS4A4A PRDX2 MCM6 ARHGDIB NKG7 SUB1 CSF1R C1QA MAFB ABCA1 GM2A DDX5 SHCBP1 SERPINA1 BASP1 YBX3 ACTG1 CDCA8 TAGLN2 HLA-DQB2 MXD1 FN1 PELI1 VIM LIMD2 SEC61B SLC40A1 TMEM160 CDCA5 PLK3 HSPA1A CRELD2 USP1 SUPT16H CEP55 NFKB2 WWP1 EIF1 HSPE1 GK PLA2G7 DAB2 PTPRE RNASE1 CHCHD2 EIF4E COMMD6 DDX39A MAD2L2 MZT2A GRN CENPE ATP13A3 COMMD4 PSMA3 NDUFB3 ABL2 SNRNP25 SMC1A CTSA LMNA PLK1 CD59 LSM4 GBP1 CREM LILRB4 IL1RN ENO1 GGH RRM1 ZFP36 IGF1 DEK GCHFR METRNL PPP1CA PTPN7 HSP90AB1 NUF2 CSTB SYAP1 FCGR1A MYBL2 ASF1B SOCS3 STMN1 ISG20 TIMP2 BANF1 LSM2 CDC25B PLIN2 NUSAP1 PAICS NFKBIA LILRB5 GIMAP7 ITPR2 GBP5 GMNN COX7A2 NUDT21 TUBB BAG3 GAS6 PSMD8 VAT1 SPC25 TMED9 TUBG1 CDT1 FTL HLA-DRB5 TALDO1 HSPA5 PLXND1 KDM6B ARL4A LRRC59 KLF6 TUBA4A IQGAP2 EZH2 SKIL ATAD5 PLD4 S100A9 IL10 EIF5A SDF2L1 DNAJA1 PPIF SOD2 CREG1 GPR34 MEF2A DNAJB1 NCAPG INSIG1 VRK1 ETF1 GGCT CENPU DDT CD68 POLE3 MZT1 MYL6 BRCA2 CALR STK17B RBBP4 FEN1 VEGFA PTGS2 DST PHPT1 TMEM109 CD74 GIMAP4 LIMS1 TTYH3 CHCHD6 GABARAPL1 MAFF NUFIP2 SRGAP1 NUCB2 ASAH1 NHP2 ANAPC11 TNFAIP3 CTSL CENPM FAM111B NR4A2 FRMD4B MND1 CDK2AP2 NR4A1 ENSA CCT2 MCM4 PRC1 PTTG1 IL1B UPP1 CYCS SLCO2B1 CST7 ZNF331 CHD1 MNDA LAMP1 TMA7 HELLS ARHGAP11A MCM5 RAD51AP1 CENPN XRCC5 PDK4 HIRIP3 ARL5B ATP6V1F CKAP2L LIPA NCF1 LSM5 PRNP FTH1 OTUD1 MCM3 NME1 GSN TNFAIP8 TIMP1 DCTN3 MANF HINT1 GSTP1 TCN2 SRP9 SPCS3 CLSPN FAM111A VMP1 TSPAN4 CTSD ZFAND2A PPIA CD81 CACYBP G0S2 KPNB1 MERTK PARP1 BLVRB SMC3 MYADM KLF2 PAK1 MPP1 SEC11C PLSCR1 CDK4 RACGAP1 CKLF CXCL2 FABP3 NRM NRP1 TNF MRPL51 IER2 TUBA1B TCF4 CALM3 HINT2 NUP210 SNRPF CCNB2 FABP5 TOMM5 MTSS1 ETV3 SDC3 HMGB2 NME2 RHOB NDC80 SET HMGA1 S100A11 LRPAP1 PLEK RMDN3 TPM3 HIF1A EIF4A3 DDX3X TPM4 NOP58 DIAPH3 MPEG1 BIRC5 PLAU PDE4B PSMA5 P4HB LPCAT2 PPA1 LGALS3 CDK1 HES4 DNAJB6 PLAUR CX3CR1 LMNB1 JUN RNASEH2C ELL2 BOLA3 CD55 BAZ1A SRSF10 KIF23 SNRPA PAFAH1B3 ANKRD37 THAP2 CDC20 TUBA1C ZDHHC12 CRIP1 C2 JMJD1C ILF3 CARHSP1 OSM HMGN3 SNX6 DDX18 ITGAX PMAIP1 INTS6 JUNB MAP3K8 HBEGF GPNMB CD52 APBB1IP BRCA1 ZC3H12A KPNA2 ASPM EREG MIDN EPHX1 TECR NR4A3 RAC2 IFT25 SERPINB9 COX8A RGL1 FOLR2 GTSE1 KCTD12 A2M CPM SVIP ESCO2 FOXM1 SPATS2L FOS CD163 CENPA CNN2 HMMR SEC61G TAGAP PPDPF PDIA4 LDHB AP2S1 SNRPE ICAM3 SLC1A3 TK1 SMC4 CD14 GNA13 KLF4 ITM2C ATP6V0C HP1BP3 NUCKS1 S100A10 B4GALT1 TREM1 TMEM258 CCNL1 PKM XBP1 IGSF6 FCGR3A NLRP3 OLFML2B CSRNP1 TIMM10 PRDM1 SATB1 CMC2 ATOX1 PHLDA1 F13A1 PPP1R15A CALM1 CHMP1B PSMB10 PLAC8 LCP1 BTG1 ALDH1A1 SLC25A5 SIVA1 PPIB PHF19 PLP2 KIF2C SUMO3 DNAJC9 CENPF RAN YWHAH BTG2 CKAP2 ANXA1 PHACTR1 TUBB4B VAMP5 SRGN NDUFS6 DDX3Y ATF3 YWHAQ DNMT1 CFL1 SERTAD1 CENPK GPR183 ARID5A P2RY13 STX11 PSIP1 NDUFA6 CLEC5A STAB1 CKS1B IER5 HNRNPA2B1 COXFA4 RHEB NFKBIZ B3GNT5 PDCD5 AURKB CCT5 ILF2 RANBP2 TACC3 IFRD1 GABARAP MRPL52 CKAP5 NRP2 MCM2 NCAPD2 TAP1 PSME1 CPEB4 ACOT7 AURKAIP1 CXCL12 HSPD1 PRKDC CEBPB RASGEF1B TMEM106C SPP1 TXN SNRPG DNASE2 PTMA VDAC3 IL32 REL CTSB UBE2T APOE S100A6 PFN1 CAPG TPI1 DTYMK ID2 BCAS2 IL2RG EGR1 PABPC1 UBE2C CCL20 BCL2A1 PGAM1 GPR84 PSME2 OLR1 RGCC ITSN1 EZR HSPH1 DNAJB4 NCAPG2 PDIA6 MGLL FAM107B FUS ARL6IP1 SH3BGRL3 SLBP GAPDH SSRP1 PSMB2 CDC42EP3 LAP3 SPRED1 MZT2B MAN1A1
